Paper: PMC4508050
Gene lists read by software from the paper's tables and supplementary files (Rummagene). Names were converted to human gene symbols, whatever the organism studied; row order is not kept.

Column: pone.0133404.s003.xlsx-Table_S1-Unnamed_1
Caption: they formed a resultant subnetwork (Fig 1), which was composed of 238 module genes (**S1 Table**)  Annotation for network module involved genes.(XLSX)  Click here for additional data file
Genes (233): NAF1, RBSN, DGKZ, ACTN2, BRCA1, ATF1, SNRNP70, TWF1, RPL35, SNCB, RASSF7, RAB3GAP2, PPP1R3B, RLF, ELL, RCC2, ARL3, FZD5, LAMTOR1, ETF1, CLCN3, SRPRA, VAT1L, CD160, DPP4, PRKCI, RIPOR2, PSMC1, YAP1, PSMB2, TAP1, MAPK1, ARRB1, PLXNA1, LRRC1, ZNF768, RABL3, SELL, UBC, ANXA2, VPS26B, RPL35A, ELF3, RAP2B, PSAT1, AP2A2, HUS1, PLK1, ORC6, RAD54L, MCC, PIK3CA, RPRD1A, PTK2, GOPC, CEP126, BLK, SNX1, WDR33, PIK3CG, PSMB8, IER3IP1, LIN7B, JAM3, GJB2, KATNAL2, LRP11, BSN, EIF2S2, MED11, PSMA6, ORC1, GYS1, TIAM1, DGKI, GSTK1, MAPK14, WASL, SACS, SELE, USO1, BCKDHA, FANCL, MYLIP, STX18, RPL13, STX12, KCNK3, CTNNA1, CDK17, BARD1, FCHSD2, CALM3, IRS2, ZFYVE9, LZTR1, SLC9A1, SAMD8, STYK1, FN1, LCA5, SAMD4A, SMARCA5, BCKDK, PSMD14, RYR2, CDC42, MPDZ, ELAVL1, ITIH1, GOLGB1, ZKSCAN3, XPO1, MAD1L1, STOML3, CCDC90B, ELL2, MYL12A, S100A10, VPS35, MED19, SCAI, SAP30L, RAB37, PLCG1, NCKAP1, MED26, DDX18, TAC3, IRS1, DSTN, DNAJA1, PDRG1, WBP1, EDF1, JAK1, ARID5B, NSUN2, RHOV, BAZ1B, VHL, SNCA, RPL36AL, MED30, CAV1, PIK3R1, BLTP1, PTPN21, SEPTIN3, DAXX, FEN1, LIMA1, POLR2E, MED10, HLA-A, ACTR5, ELP2, NOSTRIN, EMSY, IMPDH2, SCFD1, PRKCB, SDCCAG8, PTCH1, TAP2, DYNC1I2, RFC2, SCN10A, SRC, CFH, FANCA, CXCR4, NFE2, TRAF6, NLRC3, PIWIL1, CDC42BPG, ADCY3, RSBN1, VAMP4, RIT1, RAB3GAP1, MDM2, AKT2, MED9, GATAD2A, MDC1, RIF1, ATOH7, MYL12B, ACSBG1, ITGB1, RAB2A, PSMA7, KRT1, PDZD2, TSC1, B2M, NDN, VPS39, PPP6C, ZMYND11, FOLH1, ERCC1, ZMYM4, SNAI2, KCTD5, PIAS1, AGR2, GRB2, ZBTB21, SPIN1, PDIA3, FXYD6, ARPC5L, SNAPC3, CREB3L1, YWHAG, SRF, TUBA3C, CSNK2B, CREM, GJB6, ACVR2A, CDKN2B, CALM1, CD1D, RPS29, TGFBR1, SDHAF2, NF2, MYH9, RPA2

Column: pone.0133404.s003.xlsx-Table_S1-Unnamed_12
Caption: they formed a resultant subnetwork (Fig 1), which was composed of 238 module genes (**S1 Table**)  Annotation for network module involved genes.(XLSX)  Click here for additional data file
Genes (11): FN1, ARRB1, PIAS1, MAD1L1, ACVR2A, FCHSD2, STX18, RYR2, KRT1, VHL, GRB2

Column: pone.0133404.s003.xlsx-Table_S1-Unnamed_13
Caption: they formed a resultant subnetwork (Fig 1), which was composed of 238 module genes (**S1 Table**)  Annotation for network module involved genes.(XLSX)  Click here for additional data file
Genes (8): SMARCA5, PIK3CA, UBC, GRB2, SRC, TAP2, CDC42BPG, MDC1
